Paper: PMC8541860
Gene lists read by software from the paper's tables and supplementary files (Rummagene). Names were converted to human gene symbols, whatever the organism studied; row order is not kept.

Column: BMRI2021-7865856.nxml--Unnamed_0
Caption: and multivariate Cox regression analyses were further performed on the predictor candidates, detailed in **Table 4**  The univariate and multivariate Cox regression analysis resultsCandidatesABHD8MCF2LFAM184BGPRC5AKRT19PADI1TNS4SEMA3CMUCL3RNF223PCAT2C6orf132C5orf49GABBR1ARID3AFOSL1CHGAKRT8PLS1CNIH2RYKCTSEGBP4GALNT5MAPTTRIM59PLAC8TECPR1GRIN2CRASAL1CALHM31FGF12TCEA2KRT5TINAG1KCNK3CAPN5SLCO4A1KCNK12FSTL4GPR78FOXA2DUOX2HDAC4MPPED2SDK1STACVRK2ITGBL1
Genes (46): ABHD8, ARID3A, C6orf132, CAPN5, CFAP90, CHGA, CNIH2, CTSE, DUOX2, FAM184B, FGF12, FOSL1, FOXA2, FSTL4, GABBR1, GALNT5, GBP4, GPR78, GPRC5A, GRIN2C, HDAC4, ITGBL1, KCNK12, KCNK3, KRT19, KRT5, KRT8, MAPT, MCF2L, MPPED2, MUCL3, PADI1, PLAC8, PLS1, RASAL1, RNF223, RYK, SDK1, SEMA3C, SLCO4A1, STAC, TCEA2, TECPR1, TNS4, TRIM59, VRK2
